Paper: PMC7274483
Source: Rummagene, which extracts columns of genes from supplementary tables. Genes are given as human symbols even where the study used another organism, and not in the table's order.

Column: pgen.1008749.s005.xlsx-Supplementary_Table_5-Supplementary_Table_5_List_of_genes_with_expression_levels_significantly_associated_to_individual_samples_Papuan_ancestry_proportions
Caption: and 2,025 genes with an adjusted p value <0.01 after correcting for multiple testing (**S5**)  List of genes with expression levels significantly associated to individual samples' Papuan ancestry proportions.(XLSX)  Click here for additional data file
Genes (2015): CSF1R, CREB3L4, DLGAP4, KGD4, LCN2, FH, WBP1L, IDS, OSM, RRP9, ADPRH, HNRNPH2, ABTB2, GLCCI1, LRG1, FAAH2, HMGN3, FAM167A, NCOA5, ST3GAL2, SLC1A5, NPLOC4, FKBP1A, GSTP1, CCL4, TNFSF15, DESI1, PRPS1, PET100, CCDC134, CYBRD1, STAT3, SHMT1, UBAP2L, UBC, PLRG1, MFHAS1, RPL37, HDDC3, SLC39A7, KPNA6, NAE1, COQ10B, MNDA, EXOC3, RPL6, ZNF222, PLD3, ZNF227, P2RX1, SNRK, VPS39, ZKSCAN8, NOTCH1, SPRY2, ENPP4, HSD17B10, GEMIN2, RAC2, SLC35E1, NRG1, QRSL1, CASZ1, MCL1, TGS1, ITGAM, STK17A, CMTM1, FANCE, CNOT4, PHF5A, MYO1B, ZNF418, CDKL1, GIN1, CPPED1, MRPL20, ZNF267, ZSCAN32, HK1, POLR2A, CBX5, RREB1, GOPC, CRNKL1, STK26, MAP2, SSBP3, ENPP5, HGD, PI4KB, CD1A, NUDCD1, TBKBP1, GSAP, UFL1, PDCD4, ING3, NAT9, CIC, SNRNP48, EIF3I, SAMHD1, ARL8A, FGFR1, PRCC, WIZ, MDH1, EVI2B, MARCO, EIF3M, ITGB1, SCMH1, TAPBP, MARCKSL1, SLC29A1, CAPN1, ARMC6, B2M, PRKCH, WLS, MON1B, PIK3C3, KIAA0319L, SLC12A4, ADAM10, TAF4, ZFYVE16, CDKN2AIP, RAN, GET3, GRSF1, PLEKHA1, MTUS1, YTHDC1, ZNF143, IRF2, WDR89, LIMK1, DOK3, TMEM116, LCK, ANXA11, ATG12, PAG1, TAF6, TCP1, APOBEC3C, SYMPK, CD4, SH2D1A, SOX5, CTSS, STIMATE, UBASH3B, BAK1, VRK3, IFT56, ZBTB7A, CDC37, RNF144A, RFLNB, PRMT1, SF3A1, OSGIN2, RNF123, AP1AR, CASP2, TBC1D9B, HNRNPK, TG, ZNF595, COPB1, REL, CHCHD1, ABHD5, TTC27, AUTS2, OSBPL3, SEMA4A, TSFM, ATP13A1, SCAF1, CCT7, PPP4R3A, PARP4, FMNL2, DPM1, RTCB, CRTAM, NLRP3, PDLIM7, ZNF703, HMGB1, RFFL, ACTB, SMG7, ASB2, CALHM6, ZNF829, ZCCHC8, RBM39, ANKRD40, HSPG2, IL27RA, CD74, FBXO8, CLUH, ZNF33A, LMLN, TNFRSF10D, SENP7, SUCNR1, TRAPPC3L, CALCRL, SF3B1, EOGT, MARK2, ZFAND3, LRP10, JAG1, TBC1D25, PACSIN2, OSTF1, HAL, CAPN12, BAIAP3, SELENON, PDPR, CEP19, NEURL1B, RPL7, RIOX2, TRAPPC4, BRI3BP, TGFA, CD19, SEPTIN7, APBB1IP, SLX4IP, MRGBP, UBAP2, SLC6A19, FOXJ2, ZNF445, POLR2E, ZNF766, PDPK1, CREBBP, ACHE, MIDEAS, SHC1, AP1B1, UBR4, PCIF1, SEC22A, TMCC2, SNX27, CCNI, PDCD1, TNFRSF13C, ZNF286A, CD44, RAB3D, DAXX, FGF13, NIP7, BNIP2, ALAD, MAP3K4, DMXL2, ELF4, C5AR1, ADORA3, CDK14, PRMT3, GFI1B, PLP2, TSC2, ABCD3, STX10, RGS19, LARGE1, NR6A1, AGAP1, NUBP1, MTNAP1, MID1IP1, AIF1, ACADS, DCAF5, ECHDC1, SET, ZNF557, SARS1, ZNF134, ZDHHC12, ANGPT1, PELI1, CCDC43, TCL1A, C1orf21, CEP170, PXK, ST6GALNAC1, RUVBL2, BRWD1, RPF1, CMC1, PER2, POU2F1, LRRC8A, ZNF443, METTL23, CD80, TRAF7, LGMN, ATP5F1A, PABPC1, LTN1, KPNB1, MAP2K3, IFT54, MSH2, MAP1B, SAE1, ATP5MJ, LMAN1, DEDD, ZNF726, GPR137B, RPL38, SPRED2, CMTM2, ZFP36, MEX3C, EPAS1, MED12, ANKRD11, FNDC3B, MINDY3, PLXNA4, E2F1, TECPR1, BMF, MRPL50, DISC1, ACOT4, LDHB, RBL2, ZNF211, IL18RAP, APEX2, IGFBP3, EIF3K, QSOX1, DDHD2, EIF2S3B, IL17RA, ZNF24, TPRG1, PTRH1, VNN2, ETV6, SYNJ2, MAP4, FGD2, KRT1, GPI, IPO13, TBC1D10C, ZNF91, ZNF341, CIZ1, SMN2, CAPZA2, PIAS1, EPRS1, PPP1R8, ZBTB32, ZNF671, MAPK6, SNRNP40, HPCAL1, LMAN2, NFE2L1, PLEKHA7, USP16, ITM2A, RAB18, RITA1, TRPM7, EPG5, LETM2, PTPRK, CASC3, HSPA14, ZNF33B, RUBCN, OSTM1, PKP4, DNAJC6, ZNF626, GBA1, DTX1, HMCES, PPP2R5E, ACTMAP, TCF7, SMARCD2, ANTKMT, VPS51, RORA, FNBP1, PHC3, PJA1, USB1, DHX15, SLC7A5, RNF24, RPL23A, STAG2, FMO5, LAMC1, FBXO10, GFM1, ZNF551, KMT5A, FASTKD2, IP6K1, TIPE2, LSM3, KLHL14, COL8A2, COG4, ZNF567, SEC23A, RAB5B, RBP7, STAG1, PXDNL, KNTC1, RUBCNL, SH2D1B, AFG3L2, ALKBH5, ENAH, TNFAIP8, TMEM127, FOXK2, ZNF600, NBEAL2, PRMT2IP, NEK7, NEDD1, MAP2K4, POLR3E, TET3, L1TD1, VAC14, ZNF618, CSNK1A1, ZMIZ1, RAPGEF1, TIMM17A, PAWR, AGPAT1, ZNF350, NDUFA5, PCP2, NRN1, SLC36A1, AKAP11, UQCRC2, MAPKAPK2, COA5, CDS2, MALT1, RTN4, KANSL2, MDGA1, WHAMM, ELK4, RPA1, XCL2, TRIT1, ZGPAT, ADAM19, GALNT2, AMBRA1, SKIC3, ZNF354C, ABCB4, RABGAP1L, PPP6R1, ZNF680, GID4, SUCO, TBC1D10B, KLRC3, DHRS4, CNNM4, UCP2, ZNF638, SYTL2, PDZD4, CTNNB1, COQ5, CLPTM1, P2RY2, CSNK1D, TSLIG1, AHCTF1, MISO1, PLBD1, NUAK2, PIK3R4, NUP107, CYBC1, RPS27, GRK3, ADGRE1, ADNP2, SEC23B, SETD6, KLHL8, IFNLR1, CSNK2A2, SLC35A4, CNPY4, KCNH2, NDUFAF8, SNX7, NDUFB6, RPS23, RPS17, RPTOR, GMIP, SREBF2, OPHN1, KIF27, TRAPPC8, CCNB1IP1, ITPKB, PITPNB, IL5RA, CAD, FAM234A, RPL15, RSBN1L, ORC4, PSMD7, DAAM1, CUTC, MPRIP, KIF1C, ELP6, SFT2D2, KLRF1, COPS5, SLC30A4, CAMK1D, TRRAP, NAB1, STXBP2, CCDC167, PATL1, RUNX3, SDC3, RNF182, RUNX1, SUFU, ATG7, SAMD3, TMEM214, ZNF92, HADHB, GBF1, NFAT5, METTL18, CARS2, OSGEP, IL2RB, FPR1, USP30, MRFAP1L1, DPY19L2, ZNF268, SRSF3, AMIGO2, CFAP97, CNOT2, KDM2A, FAM76B, ZFYVE1, PRAG1, PHACTR4, IKZF1, ARHGEF11, XRCC5, MED24, SERPINB9, ZBTB4, DBI, TBC1D13, HRK, DNAJB4, ACOT7, CEP295NL, COX7B, PRPF18, RAB12, PNPLA6, HTATSF1, APH1A, CATSPERB, WAC, COQ9, EXOSC2, PSMB6, CHUK, PSMD6, SKIC8, IGSF6, RPL22L1, ATG13, HIKESHI, NCOR1, PUS3, SMARCA4, GTF2I, SEC31A, ZNF394, WASF2, ALAS1, MGAT3, PTPN4, PLEKHO1, PCYT1A, ALOX15, VMP1, ABCB1, HRH2, CCT3, COMMD3, GPR82, PIGQ, TESPA1, ACOX1, KHSRP, RCN1, C12orf75, GAA, NGDN, DVL3, CD180, SMG9, GTF2A2, TMEM59, ZNF181, ACAT1, ZNF391, PSMG3, ZFAND5, PSMA7, THOC5, THOC3, RERE, PDSS2, STAT4, EEF1AKMT3, HMGA1, XYLT1, TADA3, NIFK, TSC22D2, POU2F2, PRRC2C, HSPB1, PLEKHF2, CERK, EGLN1, DNMBP, TRIM23, FAM177A1, UBE3B, MYO1E, ADAMDEC1, HBP1, WDTC1, KMT2B, MRPS35, RXRA, SAMD4B, RPL4, MIDN, PPP4R1, RFX1, GIMAP7, GIT1, CTDNEP1, NCOA6, PHB1, ACTN1, POU6F1, TMEM268, CAMTA2, IMP4, GNL3, RPL9, ITM2B, EDC3, ISCA1, ZSWIM1, EGR1, FLOT2, MYD88, NIBAN3, ACTR6, ZUP1, SGCD, KCNC4, ZNF737, RACK1, RPS11, ERBB2, NFIA, CD247, SEC24B, PDCD6IP, PARG, PPME1, DNTTIP2, DYSF, ANKEF1, RASGRP3, ZNF180, BEND3, AMMECR1L, CD160, SLC12A7, NCBP2, SMURF2, FAM81B, PIK3CD, LTA4H, PLA2G7, EFHC2, HIVEP1, RPL19, RNF216, RDH11, KLC3, UBXN8, CCNG1, LIMK2, CYP27A1, YME1L1, HYLS1, TAGLN, BCAR3, H6PD, ITGAD, PPIL4, KMT2C, ZNF146, ZNF790, PSMB5, RNF185, BDH2, ENTPD7, BHLHE40, SESN1, CDC37L1, AK4, BAG4, CSE1L, MTIF3, LGALS12, SERTAD3, SCN3A, SIDT2, C11orf21, HPS1, TMEM101, ARMCX5, AGPAT3, PUM3, TFIP11, SERAC1, PIK3R6, DTX2, KHDRBS2, USP1, HES1, SSBP1, TRERF1, PDE4A, NRROS, POM121, UTP14A, RNF7, TPK1, C1RL, RPS9, MTMR3, LRSAM1, MNT, SERINC5, TGFBR3, GANAB, BRAF, BZW1, ATP7B, PUF60, VPS13D, ZNF687, LILRB1, KSR1, CEP104, TOB2, BLOC1S3, MAN2B2, PLEKHM1, HIC1, DAG1, NEK6, TEX261, GFOD1, MBD6, NKAPD1, MAP9, SEC24D, GAS2L3, TMEM117, CD55, TP53, ARRB2, NF2, CLEC17A, TMEM106A, PLAAT3, HIPK1, EML3, DTWD2, RGS2, SREBF1, SRP54, LSM12, GLIPR1, DCAF7, UMPS, ZNF404, TTLL1, KDM6B, CNOT10, NDUFS2, RPUSD2, AP2B1, RB1, SIRPA, UFC1, TTC32, HELB, HENMT1, EIF2S1, TLR3, ZC3H15, ANKRA2, NOL11, GPBP1, PTPRC, ZNF619, SLC6A8, GZMA, MAML3, RHBDD2, SLC25A15, PRSS33, PGD, RELL1, PDIA3, ZNF22, ANKRD17, MORC2, TPP1, MECP2, TNFSF4, OCLN, ZNF480, E2F5, BRD7, FRYL, CNOT6, OTUD4, KLHDC2, SLC11A1, PLPP5, TP53I11, DDX20, SAP30BP, AOAH, IGBP1, BICRAL, TMEM94, KIAA0930, ACP6, ERI3, TBC1D8, DNAJA2, DHCR24, SLC35C1, VAMP5, GTF2F2, PIK3CG, CACNB4, CCT8, VDR, MRPS14, ZNF622, SYNPO2, CCDC59, CUX1, PPP4R2, ZNF329, MTERF3, BCS1L, ACAP2, FAM81A, HIPK2, DNAJC4, TXNDC9, GNPDA2, ERAL1, UGT8, URI1, BEX4, RGS9, PDCD6, RFC1, NATD1, RPN1, SDAD1, ATXN1L, BPTF, NARS1, PAX5, GZMH, PHF20L1, SERTAD2, ZNF235, SUPV3L1, MORF4L2, CS, CFAP298, ABT1, TTYH3, TRIM36, F11R, PKD1L1, GPATCH8, ZNF230, CDK15, CORO2A, S100A11, CADM2, SLC9B2, FANCB, TAF15, WTAP, UBA2, PIP5K1C, PRMT5, ICMT, SKI, SIRAL1, CDC42, CYB561D1, P2RY6, PAXX, ABHD12, DOP1B, SIGLEC14, GPR75, MS4A4A, SUPT5H, MAP3K9, DPY19L3, POLR2B, NLGN4Y, MAML1, METTL17, TIRAP, CLK1, OGFRL1, SNX20, ARF1, SLC44A2, RBM42, ALS2, PRPF8, KCNG1, PYGO2, FHL3, MLLT1, ACP2, FOXK1, TRAPPC1, ARHGAP22, BFSP1, MORC4, TMUB2, CCDC97, SRP68, FAM131B, RASGRP4, LYPLAL1, AMD1, RRAS2, TSPAN14, HCFC1, EDF1, SEC23IP, PCDH9, ANKIB1, BHLHE41, ISCA2, DPP9, FRG1, CDK11B, NTSR1, BBC3, ANKLE2, ACBD5, PRKCI, IFNGR2, ATP2A3, KLRK1, ZNF354A, ACACB, ADGRG5, RHOBTB2, ZMYM1, BRD3OS, KLHL12, CEBPZ, RP2, ILRUN, TCEAL8, ARHGAP17, HYOU1, POGZ, MDM4, PSMC6, IQSEC1, HAUS6, INTS8, DHX9, ZNF155, DDX23, UQCC3, DCAF13, SLC4A1, ATXN2L, STX6, RIN3, PHF23, MCEMP1, IK, SLC7A1, PDHB, DPYD, GIMAP6, ASXL2, ADIPOR2, RIPK3, ASXL1, UFM1, GSN, EIF4G1, TCP11L1, ARID2, VIM, LRP5, RARA, GOLGA1, SCAF4, STAU1, HPGD, RPL31, PFKFB3, ING4, FBN1, ARHGAP1, KIF1B, SLC4A4, UBE2Q1, FAM193A, CBLL1, SUSD6, NHP2, MAU2, PRR11, LOC102724023, RTN3, OSGEPL1, ATP13A2, WAS, GGPS1, DCP2, ZNF420, DCPH1, ZZEF1, PTPRB, SELPLG, EPN1, IKZF4, OGDH, IRF4, MRTFB, COL19A1, CRACDL, HAGHL, VLDLR, NARF, CSF2RB, ZDHHC3, PARP3, ARID1B, AGTPBP1, TOM1L2, LINS1, CLSTN1, LAPTM5, DHX16, AR, MYO9B, HDHD2, MTF1, SNX10, ANO5, MKLN1, CMIP, SNRPE, ZNF184, CWF19L2, IGF1R, TMEM9, REXO1, LGALS2, SRPRA, CD2BP2, MTO1, TDP2, CPTP, PAPOLG, TPST2, BAMBI, TMPPE, KIAA0513, DDX59, POFUT1, UTS2, TNFRSF13B, LGALS9, DDA1, SCFD2, NR3C1, XRCC6, CUEDC1, SLC71A1, ANK1, HTT, PI4KA, KLRG1, FGFBP2, DHRS7, TM9SF3, ARF3, PIGT, SCP2, KRT18, ATF2, SERPINI1, SPAG9, HEATR1, UBAP1, TOR4A, SLC35G1, PDLIM5, SMIM26, FAM216A, PRNP, SETD5, HEXB, NUFIP2, ZNF438, FOSL2, ZNF384, LPAR6, CHAMP1, HELQ, TAFA1, HSF1, DDX47, SLC35D3, PDCD2, HINT1, DCTN6, MARF1, SUPT6H, TNRC6B, GALNT11, PPDPF, ITSN1, FNTA, JAKMIP2, SP1, CCR2, PCYOX1L, ANKRD49, PIM2, ESYT1, PTER, NOP10, ARHGAP12, AJAP1, CCR5, SMARCAL1, PSIP1, SLC2A8, MGA, XPNPEP1, SPTBN1, KMT2A, DCTN5, SLC7A8, MRPS22, GNB1, PTPN1, ZNF652, MYH9, CIITA, METTL8, FBRSL1, S1PR5, TAB3, SMARCC2, SIPA1L3, FEM1C, GPR107, PLEKHJ1, PTPRS, ZNF18, CHERP, CSNK1G1, EFCAB14, FCHSD2, ADPRS, CLEC12A, APOBEC3G, ADGRG3, MRPL39, LAMTOR5, TM9SF2, EEF1A1, GMPR2, EIF2B2, HUWE1, B3GALNT1, PDCD5, UBE2Z, ZNF432, ZBTB10, SRF, MIEF1, EPN2, ARMC7, PPP1R16B, PPP2R5C, STK10, ECI2, GATAD2B, DHRS9, SLC25A44, CLEC4F, NCALD, TTC16, NPM1, SRGAP3, BANF1, ARSB, RPGR, SLC8B1, HDAC2, ZNF568, SASH1, RASGEF1A, CWC15, SMPD3, TOPORS, APPBP2, DGUOK, ANAPC5, SIGLEC5, RSRC2, LYN, NEB, ZNF540, SULF2, ARCN1, TRIM27, LRFN1, GLT1D1, KIF21B, SLC39A11, THG1L, ZNF865, MLXIP, SLC25A35, FHOD1, PFN1, NMD3, MED15, ARHGAP5, SIRPG, SNRPD3, CCDC186, ERLIN1, GTPBP1, SCD5, MRAS, RPL30, POU2AF1, GALNT10, RRP36, LOC102724200, SIN3B, PIP4P2, MFSD12, SLAIN1, RNF187, NOP56, KIAA0232, RPL3, UEVLD, PTGDR2, TOP2B, HIF1AN, CEP78, BAZ2A, ENSA, XPNPEP3, DCTN1, C2CD3, AVEN, METTL2B, CTDSP1, CBFA2T2, P2RX4, UBE2O, BRMS1, FBXW11, EIF2S3, PPARA, SEMA7A, G6PD, METAP2, MRPS5, STRBP, DGLUCY, SLC31A2, PPP6R3, LARP4, ZBED4, RBM34, TNPO2, FMNL1, DMAC1, SMCR8, EIF2S2, NUP133, ADD1, GPR55, HECTD3, RNPEPL1, ACVR1B, PLAGL2, ZNF213, ACOT13, VSIG10, TPR, TBL1X, ST6GAL1, HOPX, SDHD, PRKAA1, UBXN2B, SH2B3, OPRL1, ZNF367, EOMES, SNX1, ATP10D, PRKCQ, INTS5, MFN2, EAPP, WBP11, EIF2D, RNASE6, SETBP1, CCDC107, MRPS26, SCAMP2, SIGLEC8, ZDHHC5, RHOU, HSF2, CETN3, VOPP1, IQSEC2, BCL9, SIGLEC7, PHACTR1, RSAD1, ZNF229, AOC1, FGD4, CD200R1, WNK1, AMPD3, RBBP6, CKAP2, SCIMP, GTF3C2, ZNF28, PIK3CA, GCNT2, ST3GAL1, RRM2B, SERGEF, MRPL17, DLG5, HSPA9, INTS10, EEF1D, CXCR3, FAM89B, PAK2, GRB10, CBX3, BRD4, MLH3, SH3BGRL3, SRRM2, COPB2, HBB, PPP2R1A, CD200, UBFD1, CHMP4B, TYW3, RAB8B, EMC1, CLEC18A, SLC35F6, TNFRSF1A, USP33, BANP, ZNF483, RNF146, TMEM229B, TRIB1, FBXO33, PSMC3, MYO1C, RAB9A, SRGAP2, WDR3, EIF3G, UNK, IL2RA, TTF1, TTC7B, NT5E, ZNF160, CEP43, WWP2, GADD45A, PMF1, TIMP2, THBS4, ZNF879, ARIH1, TIAL1, PRELID3B, GZMM, SYF2, RASSF5, CACNA1E, CCDC28B, CCSER1, SASH3, ENGASE, ATF7, AP1M1, SLCO3A1, ATP6V1E1, IDH3B, C9orf72, ATG9A, CD69, RPL7A, RAB7A, RBM14, MRTFA, CZIB, CSTA, MED16, ARRDC3, FURIN, SARAF, DYNC1LI1, DCP1A, PDCD1LG2, MOB1A, F5, KCTD21, CD79B, EID1, RNF103, MADD, LPAR3, ZNF609, SP2, ZNF304, METTL25, UTP15, ASAH1, E2F2, SSH1, PTCD3, CSK, TMEM91, LOC102724159, ZNF365, RTRAF, ZNF621, IER3, FAM53C, BCL3, TPCN1, AASDHPPT, MEF2C, OSBPL8, EHD1, PHF2, EEA1, EEIG1, SIMC1, ZNF772, RUVBL1, WDR43, ARID1A, INPP5D, HK2, PHF8, ASTE1, METRN, RPS6KA2, TLE1, SPIRE1, SAP130, KATNBL1, NCR3, EBNA1BP2, MYB, RUNDC1, ZNF644, ZNF417, CAPZB, PRRC2A, MAFG, KLHL3, HDHD5, BLTP3B, PSPC1, DUSP5, ATP5F1C, CLIC1, IL1R2, TMEM45B, NHS, RABL2A, KPNA4, QTMAN, MED14, CEPT1, TTL, SYNJ1, TWSG1, PFKFB2, EIF3D, TCTN1, TRAPPC9, SSX2IP, RPRD2, SIK3, ERP44, FOXJ3, FBXL16, DEK, NDUFB2, ZNF12, RAB8A, NUDT4, ZNF266, SLC67A1, NLGN3, ATP5IF1, PES1, CACNG8, TMEM71, CPNE5, NCR1, TGOLN2, TGIF1, KPNA2, TRIM14, ICE1, PMPCB, MYBL1, PTH2R, SZRD1, DRG1, GIMAP4, RNF139, ATP6V1B2, MBD4, MINDY2, FAM174A, DOCK7, TFE3, GORASP2, AKT3, MAP2K5, DNMT3A, S100Z, PAM, MED17, RDH14, SOS1, LRRN1, PLBD2, KLHDC10, KAT14, LATS1, MICU2, VPS50, LRRK1, CCL5, PRPF31, BRPF3, MACO1, TSHZ3, BEND5, PTPN6, ERBIN, PPFIBP2, ASPH, WEE1, TAF1B, ABCD1, TC2N, STXBP3, RAMAC, EIF2A, EIF1AD, FBXO46, BET1L, CYB5R3, TRAK1, MED13L, ABCC1, TTC39B, WIPF2, RGP1, SS18L2, GPX4, PLAAT5, NFATC1, RNF38, DNAJC10, GPR68, KLF6, CPSF7, FASLG, SEPTIN2, DDX50, BCORL1, PLGLB1, FASN, BARD1, ARMC3, CCDC69, IDH1, PML, UPP1, GOLGA4, RECQL, KLF7, SNIP1, RCBTB2, PDCD10, SIGLEC6, CHP1, SCRN1, KBTBD4, GTF2H2, SLC15A4, ADAR, SLC43A3, MAK16, CD79A, PIGS, ZC3H4, SGTB, TVP23B, KCNN4, SLC9A1, PPM1G, ZNF674, H2AC6, MAVS, COTL1, IL33R, PLCD1, SYS1, DAP, STEEP1, ELL2, ASNSD1, SIN3A, MAP4K1, BTG2, HEBP2, PIAS3, B4GALT4, ZSCAN16, UQCRFS1, SUCLG2, PLAGL1, KRR1, TRIM62, ZNF396, LRRC28, NFYB, ACADVL, CYSLTR2, JMJD8, ZCCHC18, LARP1, ILF2, SMARCC1, FARP2, HSPBAP1, POLR1H, TBC1D23, DICER1, POM121C, ANP32B, PRICKLE3, PXN, TM2D3, RHOG, CREBRF, TST, TTLL4, EVI2A, HAUS4, USP31, DRAXIN, SEC16A, MATK, CDV3, ARMCX6, UBE2K, NUP42, FLVCR1, KLF10, MOB3A, ZBTB6, TENT5C, GTF2B, EP300, CATSPER1, HNRNPC, ARHGAP19, GSE1, KDELR2, HNRNPUL1, CR1, MYO16, UTP6, PEDS1, CDKN2D, ZNF570, OPLAH, DYNLT3, BEX2, IKBIP, IFNGR1, SYVN1, DACH1, KLF8, ASB7, MRPL3, SETD9, RABL2B, OSER1, KCNH8, SERINC1, TEX10, CYTIP, GLTP, MEF2A, CXCL16, ALG2, EIF4A2, CRLS1, RCBTB1, GTF2E2, ARPC3, GPBP1L1, XKR8, ATP6V0E1, MOAP1, MYO10, PPP2R5D, PPP1CC, SRPK1, PARP8, CXCR5, ESCO1, RPL23, TXLNG, ZNF639, ADGRE2, LPL, KDM5B, SIRT1, PLEKHB1, ZNF605, NCSTN, PRKCD, DMAC2, CRTC3, ZNF493, GLOD4, CD226, NUP210, LARP4B, EIF4B, ZNF492, EP400, GGA2, AFF1, MTSS1, PHF12, PSMC4, PLCXD2, RHBDF2, DTD1, PLCB2, PPP2CA, NDUFA13, ZNF592, ANAPC13, CDC7, ZNF764, PIK3CB, SECISBP2L, TPST1, AKAP6, AURKAIP1, SAR1A, CYFIP2, ARID3B, KMT2E, PSMB1, C11orf24, AGO2, TMA7, CPT1A, PSMB4, CRACR2B, NCKIPSD, CD38, BACE2, SERPINA1, PHLDB2, PRDM2, TOR1A, WASHC3, DNAJC8, RPL26, TOMM70, CELSR3, DRC2, SEC22B, ZNF142, IMPDH2, KIZ, SETD1B, R3HDM2, ZNF8, ARHGAP15, TRMT112, RNF157, ABL1, JAK3, TFCP2, RPL11, RNF44, PLEKHF1, OMA1, RELA, KIR3DL1, AIG1, BTLA, TMTC1, PIGB, TMED8, PSRC1, EDEM1, TCF25, EIF2AK3, TEK, CFL1, ARFGAP3, FBXO21, SUOX, PPARGC1B, LPCAT3, ADAM8, VPS53, IARS1, PBX3, ANKLE1, NAA50, LOC389831, PPM1F, DIPK1B, RLIG1, ABCE1, B3GNT7, PTK2B, FBXL12, XPO5, KCTD10, CSF1, WBP2, ZNF525, DNAJC2, CPEB3, TMEM243, DCUN1D3, ARHGEF5, PFDN1, DDIT3, SLBP, EIF4A3, DYM, SSPN, MTREX, KAZN, ALDH3A2, TMEM209, RFXANK, MGAT4A, EIF4G2, GZMB, FAHD2B, BRWD3, EIF4EBP2, ARAP1, HSD17B11, LY86, MS4A1, MSN, BIK, SP3, GNL1, SLIRP, ACO2, CBL, CARNMT1, CAMKK2, CCT6A, SEMA4B, ENTR1, CDC42EP4, SLC12A6, PADI2, BTBD7, GATAD2A, PPP1R18, HDAC9, LYAR, ZNF665, CDK12, ITPRIP, MGAT1, MRPS30
